Paper: PMC10981702
Gene lists read by software from the paper's tables and supplementary files (Rummagene). Names were converted to human gene symbols, whatever the organism studied; row order is not kept.

Column: 41598_2024_58003_MOESM1_ESM.docx-0-Symbol
Genes (6): GAPDH, MAGEA6, MAGEA1, MAGEA3, MAGEA4, MAGEA2

Column: 41598_2024_58003_MOESM2_ESM.docx-0-Symbol
Genes (5): MAGEA4, MAGEA3, MAGEA6, MAGEA1, MAGEA2
